Source: Rummagene, which extracts columns of genes from supplementary tables. Genes are given as human symbols even where the study used another organism, and not in the table's order.

Genes (48): NKD2, PDGFRB, AXIN2, EDN1, CXCL8, TGFBI, MMP3, VWF, NKD1, MMP9, CXCL14, RAC2, ITGA2, COL5A2, IGFBP7, BCL2L13, NUPR1, SOSTDC1, CDH5, OLFML3, BCL2L1, TAGLN, NOTCH1, CCN2, COL4A2, CYP24A1, TNFRSF14, SFRP1, LFNG, CD44, CDH11, CSPG4, IL7R, THBS1, MSX1, TLR4, SOX4, TGM2, TNFRSF21, LY96, ATP5PO, SEMA3A, EGR1, ANXA10, DDR2, EMP1, CCNE1, PLPP3
Column: v1.xml-Table_2-Gene_Symbols

Genes (54): TMEM154, COL13A1, HSF2BP, ACKR3, KRT8, SLC2A3, GALNT16, IGFBP7, ALOX5, TLR4, ANXA10, TM4SF18, SERPINB7, DCTN6, GTPBP6, LEPROTL1, UBASH3B, CXCL8, ANGPT2, COL6A3, FBXL13, EXTL3, HAPLN1, PI3, RAC2, ALDOC, SYT11, GNG11, IL1RAPL1, ARHGDIB, GPR132, CXCL14, ITGA2, ESM1, H1-2, WDR72, LFNG, CCDC62, TGM2, TRIML2, LRRC17, LMCD1, MMP3, LMTK3, HSD17B8, TAGLN, DHRS2, LPXN, CT45A3, KIF1A, PHACTR3, DCLK1, KISS1, LOXL4
Column: v1.xml-Table_3-Gene_Symbol

Paper: PMC3071438
